Paper: PMC13550141
Gene lists read by software from the paper's tables and supplementary files (Rummagene). Names were converted to human gene symbols, whatever the organism studied; row order is not kept.

Column: Supplementaryfile2.xlsx-Original_Targets_in_the_Databas-Unnamed_6
Genes (286): ABL1, ABO, ACADM, ACAT1, ACE, ACP3, ADAM17, ADAM33, ADH1B, ADH1C, ADH5, ADK, AKR1B1, AKR1C1, AKR1C2, AKR1C3, AKT1, AKT2, ALAD, ALB, ALDH2, AMD1, AMY1A, AMY1B, AMY1C, AMY2A, ANXA5, APOA2, AR, ARG1, AURKA, BACE1, BCAT2, BCHE, BCL2L1, BHMT, BIRC7, BLVRB, BMP2, BST1, CA1, CA2, CASP1, CASP3, CASP7, CBR1, CBS, CCNA2, CCNT1, CD1A, CDA, CDK2, CDK6, CDK7, CES1, CFD, CHEK1, CHIT1, CLPP, CMA1, CRABP2, CSK, CSNK1G2, CSNK2A1, CTNNA1, CTSB, CTSF, CTSG, CTSK, CTSS, CYP19A1, CYP2C8, CYP2C9, DAPK1, DCK, DCPS, DHFR, DHODH, DPEP1, DPP4, DTYMK, DUSP6, DUT, EGFR, EIF4E, ELANE, EPHB4, EPHX2, ERBB4, ESR1, ESRRA, ESRRG, F10, F11, F2, F7, FABP3, FABP4, FABP5, FABP6, FABP7, FDPS, FECH, FGF1, FGFR1, FGFR2, FGG, FKBP1A, FKBP1B, FKBP3, FNTA, FOLH1, GART, GATM, GC, GCK, GLO1, GLTP, GM2A, GPI, GRB2, GSK3B, GSR, GSTA1, GSTA3, GSTM1, GSTM2, GSTP1, GSTT2B, HADH, HCK, HDAC8, HEXB, HMGCR, HMOX1, HNF4G, HNMT, HPN, HSD11B1, HSD17B1, HSD17B11, HSP90AA1, HSP90AB1, HSPA8, IGF1, IGF1R, IL2, INSR, ITGAL, ITK, IVD, JAK2, JAK3, KAT2B, KDR, KIF11, KIT, KYAT1, LCK, LCN2, LGALS3, LTA4H, LYZ, MAOB, MAP2K1, MAPK1, MAPK10, MAPK14, MAPK8, MAPKAPK2, MDM2, ME2, MET, MIF, MME, MMP1, MMP12, MMP13, MMP16, MMP2, MMP3, MMP7, MMP8, MMP9, MTAP, MTHFD1, NMNAT1, NOS2, NOS3, NQO1, NQO2, NR1H2, NR1H3, NR1H4, NR1I2, NR1I3, NR3C1, NR3C2, NT5M, OAT, OTC, PADI4, PAH, PARP1, PCK1, PCTP, PDE3B, PDE4B, PDE4D, PDE5A, PDK2, PDPK1, PGF, PGR, PIK3CG, PIK3R1, PIM1, PLA2G10, PLA2G2A, PLAU, PLK1, PNMT, PPARA, PPARD, PPARG, PPCDC, PPIA, PPP1CC, PPP5C, PRDX5, PRKACA, PRKCQ, PROCR, PSAP, PTPN1, PTPN11, PYGL, RARA, RARB, RARG, RBP4, REN, RFK, RIDA, RORA, RXRA, RXRB, S100A9, SDS, SEC14L2, SERPINA1, SETD7, SHBG, SHMT1, SOD2, SORD, SRC, STAT1, STS, SULT1E1, SULT2A1, SULT2B1, SYK, TEK, TGFB2, TGFBR1, TGM3, THRA, THRB, TK1, TNNC1, TPH1, TPI1, TPSB2, TRAPPC3, TRDMT1, TTPA, TTR, TYMS, UCK2, VDR, WARS1, WAS, XIAP, YARS1, ZAP70

Column: Supplementaryfile2.xlsx-Original_Targets_in_the_Databas-Unnamed_9
Genes (109): ACHE, ADORA3, ADRA2B, AKR1C3, ALOX12, ALOX5, APH1A, APH1B, BACE1, BRD2, BRD3, BRD4, BRDT, CA1, CA2, CCKBR, CMA1, CPT1A, CREBBP, CTSG, CYP19A1, CYP26A1, CYP26B1, DGAT1, DRD2, EDNRA, EPHX1, EPHX2, FABP2, FFAR1, FFAR4, GCGR, HDAC1, HDAC10, HDAC2, HDAC3, HDAC6, HDAC8, HMGCR, HNF4A, HPGD, HTR2B, ICAM1, ITGAL, ITGB2, KCNK2, KDM2A, KDM4A, KDM4C, KDM5C, LDHA, LTB4R, MAPK1, MAPK14, MET, MMP13, NCSTN, NR0B2, NR3C2, PBRM1, PDE4A, PDE4B, PDE5A, PDE7A, PGR, PIM2, PLA2G2A, PLA2G4A, PPARA, PPARG, PRKAA2, PRKAB1, PRKAG1, PSEN1, PSEN2, PSENEN, PTGDR, PTGDR2, PTGER1, PTGER2, PTGER3, PTGER4, PTGIR, PTGS1, PTPN1, PTPN22, RARA, RARB, RARG, RBP4, RORA, RORB, RORC, RXRA, RXRB, RXRG, SCN10A, SHBG, SLC16A1, SLC22A12, SRD5A2, STS, TAS2R31, TBXA2R, THRA, THRB, TNF, TRPM2, TRPM8

Column: Supplementaryfile2.xlsx-Original_Targets_in_the_Databas-Unnamed_16
Genes (155): ABCA1, ABCA4, ABCB1, ABCB4, ABCG8, ADAM10, ADAM17, ADH1C, AGL, APC, ARCN1, ARPC1B, ATG16L1, ATP1A1, ATP2C1, BCKDHB, BMPR2, CADM3, CAV3, CBLB, CCR2, CD36, CHCHD2, CHN1, CHN2, CRB2, CTLA4, CX3CR1, DBT, DHTKD1, DHX16, DNAJB11, DNAJC13, DNAJC6, DZIP1L, ECE1, ECM1, EGR2, EIF4G1, ELOVL4, ENPP1, FARSB, FIG4, FOCAD, FOXD3, GARS1, GATA4, GBA1, GBE1, GDA, GDAP1, GDNF, GIGYF2, GLE1, GNB4, GYG1, HARS1, HEXB, HGF, HLA-DPB1, HLA-DQA1, HLA-DQB1, HNRNPA2B1, HOXD10, HSD17B13, HSPB1, HTRA2, HTT, IL10, IL23R, IL37, IL6, INAVA, IRF5, IRGM, ITPR3, JPH1, KALRN, KIF1B, LMNA, LPA, LRSAM1, LYN, MFN2, MME, MPV17, MPZ, MTHFR, MUC1, NCF1, NCF2, NDRG1, NEFL, NOS3, NOTCH1, NOTCH2NLC, PARK7, PDCD1, PDE11A, PDE8B, PGAM2, PHOX2B, PHYH, PINK1, PKD2, PKHD1, PLAU, PLEKHG5, PMP2, POGLUT1, PON1, PON2, PPM1K, PRKAG2, PRKN, PROM1, PSAP, PSEN2, PTPA, RAB32, RAB7A, REN, RET, RHCE, RHD, SAG, SAR1B, SEC61A1, SEC63, SFRP4, SFTPA1, SFTPA2, SH3TC2, SLC17A5, SLC19A3, SLC25A16, SLURP1, SMAD1, SNCA, SP110, SQSTM1, SURF1, TBP, TG, TLR5, TNFRSF11B, TNNI3K, TREM2, TRIM2, UCHL1, VCP, YARS1, ZAP70, ZFAT, ZNF687

Column: Supplementaryfile2.xlsx-Common_Targets-Visualization_Targets
Genes (500): ABL1, ACTA1, ACTB, ACTG1, ACTL6A, ACTL6B, ACVR2A, AGO2, AKT1, AKT2, AKT3, AP2B1, APP, AR, ARF1, ARRB2, ATG5, ATM, ATP6V0C, ATP6V1A, ATP6V1B1, ATP6V1B2, ATP6V1E1, AURKA, AURKB, AXIN1, B2M, BCL2, BCL2L1, BCOR, BECN1, BIRC2, BIRC3, BLM, BMI1, BMPR2, BRAF, BRCA1, BRCA2, BRD4, BUB1B, CALM3, CALML3, CALML4, CALML5, CALML6, CARM1, CASP3, CASP8, CAV1, CBL, CBX1, CBX2, CBX5, CCL5, CCNA2, CCNB1, CCNC, CCND1, CCNH, CCNT1, CCT2, CCT5, CCT7, CD4, CD44, CD74, CDC42, CDH1, CDK1, CDK2, CDK4, CDK8, CDK9, CDKN1A, CDKN1B, CDKN2A, CENPA, CHD4, CHEK1, CHUK, COX4I1, COX5B, COX6A2, COX6B1, COX7B, COXFA4, CREB1, CREBBP, CS, CSNK1E, CTNNB1, CTTN, CUL1, CXCL12, CXCR4, CYC1, CYCS, CYP1A1, CYP2C9, CYP2E1, CYP3A4, DAP3, DAXX, DDX6, DLG4, DNMT1, DNMT3A, DNMT3B, DVL1, E2F1, EEF1A1, EEF1G, EEF2, EGFR, EHMT2, EIF1AX, EIF2S1, EIF2S3, EIF3B, EIF3E, EIF3F, EIF4A1, EIF4E, EIF4G1, EIF5A, EIF5B, EP300, EPRS1, ERBB2, ERBB3, ERBB4, ERCC2, ERCC3, ESR1, EXO1, EXOSC10, EZH2, F2, FADD, FANCD2, FANCE, FAU, FBL, FEN1, FGFR1, FGFR2, FGFR3, FN1, FOS, FOXO1, FOXO3, FYN, GABARAP, GABARAPL1, GABARAPL2, GAPDH, GFM1, GNAI1, GNAI2, GNAI3, GNAQ, GNAS, GNB1, GRB2, GSK3B, H1-0, H2AC18, H2AX, H2BC21, H3-3B, H3-4, H3-5, H3-7, H3C1, H3C10, H3C12, H3C13, H3C14, H3C3, H3C4, H3C6, H3C7, H4C3, H4C5, H4C6, HCLS1, HDAC1, HDAC2, HIBCH, HIF1A, HLA-A, HNRNPA2B1, HNRNPC, HNRNPH1, HRAS, HSP90AA1, HSP90AB1, HSP90B1, HSPA4, HSPA5, HSPA8, HSPA9, HTT, IGF1R, IKBKB, IKBKG, INSR, IRS1, ISG15, ITGB1, ITGB2, ITPR1, JAK1, JAK2, JUN, KAT2B, KAT5, KDM1A, KDR, KEAP1, KIF11, KMT2A, KPNB1, KRAS, LCK, LCP2, LRP5, LRP6, LSM2, LYN, MAP2K1, MAP3K7, MAPK1, MAPK11, MAPK12, MAPK13, MAPK14, MAPK3, MAPK8, MAPK9, MAPT, MCM2, MCM3, MCM4, MCM5, MCM7, MDM2, MED1, MED13, MED15, MET, MLLT3, MRPL3, MRPL39, MRPS2, MRPS34, MRRF, MSH2, MSH6, MTOR, MYC, MYD88, MYL2, NCBP1, NCOR1, NDUFA1, NDUFA10, NDUFA13, NDUFA3, NDUFA9, NDUFB1, NDUFB4, NDUFB6, NDUFB9, NDUFC1, NDUFS2, NDUFS3, NDUFS5, NDUFS8, NDUFV3, NEDD8, NFKB1, NFKBIA, NOP56, NOTCH1, NRAS, NTRK1, NUP155, NXF1, PARP1, PBRM1, PCNA, PDGFRA, PDGFRB, PIK3CA, PIK3CB, PIK3CD, PIK3R1, PIK3R2, PIK3R3, PLCG1, PLCG2, PLK1, POLD1, POLR1A, POLR1C, POLR2F, POLR2H, POLR3B, PPARG, PPP1CA, PPP1CB, PPP2CA, PPP2R1B, PPP3CA, PRKAA2, PRKACA, PRKACB, PRKACG, PRKDC, PRKN, PRMT5, PRPF8, PSMA1, PSMA7, PSMB2, PSMB8, PSMB9, PSMC2, PSMC3, PSMC5, PSMD11, PSMD13, PSMD14, PSMD7, PSMD8, PTEN, PTK2, PTPN11, PTPN6, PXN, RAB5A, RAC2, RAC3, RACK1, RAD51, RAF1, RANBP2, RAP1A, RB1, RBBP4, RBM28, RBX1, RELA, RHOA, RIPK1, RNF113A, ROCK1, RPA1, RPL10A, RPL11, RPL13, RPL13A, RPL15, RPL18, RPL18A, RPL19, RPL21, RPL23, RPL23A, RPL24, RPL27, RPL3, RPL30, RPL35, RPL35A, RPL38, RPL3L, RPL4, RPL5, RPL6, RPL7, RPL7A, RPL8, RPL9, RPLP0, RPS10, RPS11, RPS12, RPS13, RPS14, RPS15, RPS15A, RPS16, RPS17, RPS18, RPS19, RPS2, RPS20, RPS21, RPS23, RPS24, RPS25, RPS26, RPS27, RPS27A, RPS28, RPS29, RPS3, RPS3A, RPS4X, RPS5, RPS6, RPS6KB1, RPS7, RPS8, RPS9, RPSA, RUNX1, RUVBL1, SDHA, SDHB, SEC61B, SFN, SHC1, SIN3A, SIRT1, SKP2, SMAD2, SMAD3, SMAD4, SMARCA2, SMARCA4, SMARCB1, SNAP25, SNCA, SNRNP200, SNRNP70, SNRPA, SNRPB, SNRPD1, SP1, SQSTM1, SRC, SRP54, SRSF1, STAT1, STAT3, STUB1, STX1A, SUMO1, SUPT16H, SUPT4H1, SYK, TAF4, TAF6, TBK1, TBP, TCERG1, TJP1, TLR2, TLR4, TNF, TNFRSF1A, TP53, TP53BP1, TRAF2, TRAF3, TRAF6, TRIM28, TRRAP, TSC1, TUBA1A, TUBB2B, TUFM, UBA52, UBB, UBC, UBE2D1, UBE2D2, UBE2I, UBE2N, UBE2S, ULK1, UQCR10, UQCR11, UQCRFS1, USP14, VAMP8, VCL, WAS, WDR36, WDR5, WNT3A, WRN, XRCC5, YBX1, YWHAZ, YY1
